Paper: PMC8452519
Source: Rummagene, which extracts columns of genes from supplementary tables. Genes are given as human symbols even where the study used another organism, and not in the table's order.

Column: mmc2.xlsx-Genes_of_interest_HH_vs_LH-Unnamed_1
Caption: downregulated genes and 411 upregulated genes (adjusted p < 0.05) (Figures 3A and 3B; **Table S1**)  Table S1. Results from DE analysis and GSEA for HH1+HH2 versus LH1+LH2 neurons, related to Figure 3
Genes (212): AARS1, ALDH7A1, ARV1, ATP5F1A, ATP5F1B, ATP5F1C, ATP5F1D, ATP5F1E, ATP5MC1, ATP5MC2, ATP5MC3, ATP5PB, ATP5PO, ATPAF1, ATPAF2, BSN, CACNA1A, CACNA1H, CACNB4, CHD2, CLCN2, COA1, COA3, COA4, COA5, COA6, COA7, COX11, COX14, COX15, COX16, COX17, COX18, COX19, COX20, COX4I1, COX4I2, COX5A, COX5B, COX6A1, COX6B1, COX6B2, COX6C, COX7A1, COX7A2, COX7A2L, COX7B, COX7C, COX8A, COXFA4, COXFA4L2, CYC1, DNM1, DNM1L, DOCK7, EFHC1, FGF12, GABRA1, GABRB3, GABRD, GABRG2, GNAO1, GRIA1, GRIA2, GRIA3, GRIA4, GRIN1, GRIN2A, GRIN2B, GRIN3A, GRIN3B, HCN1, KCNA2, KCNB1, KCNQ2, KCNQ3, KCNT1, MINK1, MT-ATP6, MT-ATP8, MT-CO1, MT-CO2, MT-CO3, MT-CYB, MT-ND1, MT-ND2, MT-ND3, MT-ND4, MT-ND4L, MT-ND5, MT-ND6, NDUFA1, NDUFA10, NDUFA11, NDUFA12, NDUFA13, NDUFA2, NDUFA3, NDUFA5, NDUFA6, NDUFA7, NDUFA8, NDUFA9, NDUFAB1, NDUFAF1, NDUFAF2, NDUFAF3, NDUFAF4, NDUFB1, NDUFB10, NDUFB11, NDUFB2, NDUFB3, NDUFB4, NDUFB5, NDUFB6, NDUFB7, NDUFB8, NDUFB9, NDUFC1, NDUFC2, NDUFS1, NDUFS2, NDUFS3, NDUFS4, NDUFS5, NDUFS6, NDUFS7, NDUFS8, NDUFV1, NDUFV2, NDUFV3, PCLO, PNPO, PRRT2, RAB14, SCN1A, SCN1B, SCN2A, SCN8A, SCN9A, SDHA, SDHB, SDHC, SDHD, SEC22A, SEC22B, SLC12A5, SLC1A2, SLC6A11, SNAP23, SNAP25, SNAP29, SNCA, SNCAIP, SNCB, SNCG, SNIP1, SPTAN1, ST3GAL5, STX10, STX1A, STX2, STX3, STX4, STX5, STX6, STX7, STX8, STXBP1, STXBP2, STXBP3, STXBP4, STXBP5, STXBP6, SYN1, SYN2, SYN3, SYNDIG1L, SYNPO, SYNPO2, SYNPO2L, SYP, SYPL1, SYT1, SYT2, SYT3, SYT4, SYT5, SYT6, SYT7, SYT8, SYT9, SYTL1, SYTL2, SYTL3, TBC1D24, UQCR10, UQCR11, UQCRB, UQCRC1, UQCRC2, UQCRFS1, UQCRH, UQCRQ, VAMP1, VAMP2, VAMP3, VAMP4, VAMP5, VAMP8, YKT6
